Paper: PMC9615162
Source: Rummagene, which extracts columns of genes from supplementary tables. Genes are given as human symbols even where the study used another organism, and not in the table's order.

Column: 40164_2022_Article_343.nxml--RBP
Caption: examples of RBPs that have been specifically characterized in MLL-r leukemia (Fig. 4; Table **1**)  Characterized RBPs in MLL-AF9 and MLL-AF4 LeukemiaMETTL3METTL14FTOALKBH5YTHDF2METTL1ADAR1RBM39DCPSMBNL1DROSHANCLZFP36L1LIN28BMSI2SYNCRIPIGF2BP3
Genes (17): ADAR, ALKBH5, DCPS, DROSHA, FTO, IGF2BP3, LIN28B, MBNL1, METTL1, METTL14, METTL3, MSI2, NUCLEOLIN, RBM39, SYNCRIP, YTHDF2, ZFP36L1
